Paper: PMC12758420
Gene lists read by software from the paper's tables and supplementary files (Rummagene). Names were converted to human gene symbols, whatever the organism studied; row order is not kept.

Column: iovs-66-15-71_s001.docx-2-Gene
Genes (12): MSR1, CD33, CD3D, MS4A1, FOXP3, CD163, CD79B, IL7R, CD3E, FCGR3B, CD8B, CD8A

Column: iovs-66-15-71_s002.xlsx-Table_S3E-Table_S3E_Significant_differentially_expressed_genes_fat_tissue
Genes (1507): WNT11, CD79B, NEIL3, CLDN11, FOXA1, FAM177B, FOLR1, NGFR, PLA2G4B, CIMIP5, SLC34A2, GOLGA7B, CACNG8, FCRL1, STARD9, ZNF716, NEUROD4, OR4K17, CFAP107, POU3F2, ALOX15B, GABRA1, GREB1L, SLCO4C1, KCNQ3, ENPP1, LRRC8E, CLSPN, RGS19, SETSIP, CAPN6, CCDC88B, TASL, PGAM2, UGT1A6, PCDHGA8, DCDC2, SIGLEC5, LEF1, DGAT2, PRLHR, ALDH3B2, DCAF4L2, P4HA3, BASP1, L3MBTL4, NCS1, GFAP, PF4V1, A1CF, NTF3, ERP27, CASQ2, VNN1, EPPIN, WDR87, FUT7, OR2T11, POU4F1, CT47C1, CDH15, PLEKHH2, SCUBE1, COLGALT2, ZG16, SPMIP7, ITPRID1, HP, QRFPR, GSTA1, FAM47A, MROH9, PRSS22, UGT3A1, EME2, EHF, CEACAM3, CORO1A, INSL6, C1orf162, ALOX15, TCF7, B3GALT2, TRPV6, GPR26, SLC25A37, TRDN, CSNK2A2IP, SATL1, MS4A1, MKI67, TMEM207, AMER2, LY6L, CYP2C9, GPSM3, FADS2, CDH4, CNGB3, GPX2, COL8A1, PDZD7, VCAN, SFRP2, SMCO4, PTPRO, TRIM67, SAA2, CCL5, SERPINB13, SPACA5, GLT1D1, KRT23, SRGN, PDE6A, CLCA2, GMCL2, TRIM64, BHLHA15, CFB, MCF2L2, PATE4, MS4A4E, LILRA2, FCRL2, LHCGR, GABRR3, ADH7, PRB2, NME8, GZMM, GREM2, LST1, TCN1, ZNF470-DT, AKR1C8, PLA2G2F, HMMR, SP140, JAK3, SLC16A9, SLC12A1, SCGB1A1, SASH3, ARHGAP30, IL1R2, TMCO5A, TLX2, KCNS1, OR10Z1, CKMT1B, JAKMIP1, LILRA6, SLC6A14, DLGAP5, FA2H, SCG5, H2BC9, SPATA31D4, CGN, BLID, ZDHHC22, FN1, DZANK1, HBG2, ITGB8, SLC16A6, CYP24A1, TLL2, INAVA, TMPRSS12, CCN5, PPP2R2B, GNGT2, GPR18, SIGLEC14, PDE7B, TENM3, ASGR2, BPIFA1, OR5AU1, DNAAF19, SLCO1A2, VTCN1, B3GNT4, CA1, NKD2, GREM1, RGS11, LILRB2, NKG7, S100A9, KLHDC7B, FANCA, SAMD3, NICOL1, SIGLEC15, OR9Q2, TP73, L1TD1, ATP6V0A4, FCRL4, ITGAX, NXPE1, ASPHD1, HBA1, ADH4, PPBP, DAPP1, B4GALNT3, SPON1, SEMA5B, PRRG4, CYP2D6, CHI3L2, H2AC17, LRRN1, S100P, SLA, WNT5A, CASP5, HOXC10, HCK, SPATA16, SYT14, TAMM41, ADAM28, KRT86, SLAMF7, TMIGD3, CXCR2, KRT4, ZAR1L, HEMGN, MC4R, C5AR1, UGT8, ZBBX, IL21, PRR7, PPDPFL, CLEC7A, IKZF1, ZFP69B, FAM170A, EN1, PDE10A, LCP1, TREML4, SOX14, CFAP65, GPR171, EFCAB10, PCDHGA3, SCRG1, ANKRD30A, LCN8, IL17RE, C19orf38, GABRE, TMC3, PDPN, FAM228A, SEZ6L2, AP1M2, SPC25, OR10A6, CAMK4, BTNL8, SLC35F3, PCDHGB1, CCDC148, OR51M1, SLCO2A1, SERPINB4, OR8B8, SERPINA1, RAB39A, CMTM2, KRT19, SELPLG, BPIFB3, NXPH4, CYP4F3, BPIFA3, CYFIP2, OR51E2, PRR5-ARHGAP8, IBSP, CRLF1, CACNG2, HBA2, PEAK3, DMRT3, CD160, C10orf120, LCN2, SC5D, HNF4A, HOXB9, SYTL5, RGSL1, B3GAT2, PCDH10, PTGFR, CD52, POTEB3, CD3D, SAG, PTGER2, TNIP3, RUNDC3A, TMEM191B, XK, CLEC4E, OR1A1, NCF2, GNB3, DAW1, ROPN1, KPRP, FRMPD2, C1orf116, CCL13, KIAA2012, RASAL3, DIAPH3, OR4K13, KIR2DL3, AKR1D1, ZNF730, TMEFF1, SPI1, KLK10, NXPH3, FGA, MT-ND6, ATP13A5, TAGAP, CERKL, MAP6D1, DKK4, NANOGP8, TOPAZ1, ONECUT3, KRT15, SLPI, KCTD16, ADGRG3, AFF2, TRPC5, DDIT4, FGR, GLRB, FAM9A, H3C2, SHROOM3, SIAH3, C6orf58, CD3E, PADI4, H1-1, TCHHL1, PRR36, MYCL, PHOSPHO1, SEMG1, ACKR3, CLNK, TMEM213, UCP1, C2orf78, MACC1, BICDL1, NRG1, TSPAN8, SLC5A12, THY1, SYT16, ITGBL1, NEBL, TCEAL6, C11orf87, GFY, CRACDL, SLC5A4, OR10AC1, NDC80, NAT14, SLFN14, SCNN1G, IYD, PRB4, ELF5, CRX, APBA1, HSD17B2, SLC11A1, FRMPD1, HTR2A, SLC7A11, DRC1, SERPINB11, DEF6, INCA1, SNTN, PDE4B, PASD1, PKD1L2, SLC38A1, OSBP2, CHRM3, ICOS, ATP1B1, SPATA31A6, GOLGA6L25, MRGPRE, ASPG, F2RL2, CD5, CHODL, OPRPN, EVA1A, KLK15, MMP1, CD37, MATK, IGFBP2, LTK, TAFA1, GDF7, KIF15, RIMS1, ANGPT4, GRM7, PSAT1, CAMSAP3, NLRP11, UBASH3A, GARIN1A, DHH, MUC6, RALYL, RSPO2, NFASC, KCNQ5, TIGD3, ADM5, SMIM21, MAP3K19, NIBAN3, MUC7, CFTR, LILRB3, GPRIN2, FGL2, ADRA1A, NDP, CHIA, SORCS2, GOLGA6C, LTF, MUC16, GDF5, APOBEC3A, MYL4, OR4N2, TCHH, LY9, OR2A5, FAM81B, H2BC7, TBX18, SLC38A4, GZMA, L1CAM, SYTL1, SIX3, KIF4B, C12orf60, VAT1L, PAX3, MARVELD3, CDH17, VWA5B1, KLC3, ACSM2B, ACLY, BCAS1, GPHA2, TMEM190, TNS4, CCNJL, FAM169A, CR2, CFAP210, F2R, MS4A3, KRT5, IL12RB1, GRAP2, UNC5B, MUC5AC, CATIP, PLAT, C16orf54, OR6F1, PREX1, TTC22, SLC13A2, KLHDC8A, SLAMF6, PRPH, CD79A, CXADR, ATP1A4, CIBAR2, AMN, BOD1L2, KCNV1, EOMES, CCN6, OR9G1, ADCYAP1R1, P2RY13, MMP13, TSPAN5, CD48, KLK2, CNGB1, MRO, OR6N2, CEP55, GATA1, GALNTL5, TRIML1, RADIL, LRP2, ZAN, FAM9C, TOP2A, S100A8, CDA, SPATA31C1, MXD1, MYOCOS, FNDC10, CELSR1, EGF, P2RY10, ANKUB1, WAS, POSTN, SULT1B1, CYP2F1, NR1H4, RNF39, LAMP5, KCND2, MARCHF10, ORM2, RGS7, H3C6, TMEM40, PTPRC, CA11, SEC14L6, SLC6A5, UBL4B, KCNA3, TEX15, TUBB1, CXCL1, HSH2D, SNCA, CCDC175, FUT2, DDIT4L, KIF23, ADAM8, CTNND2, ST8SIA3, HMCN2, HBM, IQCJ-SCHIP1, MOBP, SLC2A11, SACK1D, CYLC2, CST7, LDB3, SAMD15, PTPRJ, ATP10B, LHFPL3, ARHGAP33, FYB1, OR5V1, GJB6, MYT1L, OR51I2, AREG, MFAP5, RFX8, CXCL17, CFAP99, CRNN, CCN2, ZIC2, FUT6, CD247, DDIAS, FCGR1A, TCEAL5, NLGN4X, BPIFB4, ZG16B, TCL1A, OR10C1, SMOC2, GJB1, DMBT1, CLDN3, NFE2, ONECUT2, CLIC3, SYCE1, COL6A5, DOK3, LRATD1, IGDCC4, POPDC1, OR5AS1, SMIM31, TRABD2A, GNRH1, OR2G6, TRIM71, CTXND1, BMPR1B, FCRLA, DTHD1, STOML3, ALPL, MGAM, TSPAN1, COL9A2, PRCD, MNDA, CFAP53, SCG2, ARHGAP9, ESPN, FGB, ODAM, PAX2, TLR8, RPTN, CCR4, OR2F1, DNM1, PKHD1, LRRC26, TREM1, OR5A1, CNR1, RNASE2, HSPA6, BCL2A1, RAB15, DPEP1, ABCA8, SLC38A5, CACNA1E, MUC17, SELP, OR1S1, NEFH, RAB39B, KIF14, PRKG2, BPI, GOLGA6L2, EPHB2, LYZ, ZNF804B, MAPT, CCDC154, FCN1, SPDYE2, ZFHX4, NXPE2, SCML4, ACSM2A, GDNF, PI16, GRHL2, PTAFR, APOBEC4, SSTR1, CARD16, PIK3R5, GCA, OR1D2, NME9, PIWIL3, ZNF385B, DYSF, CELF3, SLC10A2, KRT6A, NPIPB13, TRPV4, OR6Y1, ANO1, LYN, DCLK3, KLHL14, SNAP91, TRIM9, GP1BA, CP, GPR65, GBP6, TIMP1, ARPP21, MFSD2A, MTFP1, PAX7, NCAM2, C7orf57, PPL, CEP295NL, SAA1, SUPT20HL1, BPIFB1, FPR1, RORB, GOLGA6L26, PAPPA2, RNASE6, KCNN1, PCDHGC4, WDFY4, TFCP2L1, SLC4A1, PLA1A, GMPR, SEMG2, SPATA31A7, RHBDL2, BCL11A, NECTIN4, LIN28A, GRIP2, SERPINB3, GDF6, GPR15, MPIG6B, ALOX5, POU3F3, CYP26A1, KCNN2, CYLC1, TTBK1, GRHL3, UBAP1L, SHISAL1, GMFG, FPR2, CEACAM6, ERMN, OR2I1, CYP1A1, PRSS8, GAD2, ZNF503, ZNF488, M1AP, TNFRSF10C, PMFBP1, TRAF3IP3, SPN, OR9I1, SLC2A5, CFAP100, IRS4, C7orf78, MUC19, NXPE4, FCGR2A, GOLGA6L1, TMEM272, CD27, ERICH6B, CHI3L1, GPR141, CXCL8, TFF3, F3, PAX9, CABP5, SERPINB5, RNF228, BAMBI, GSG1L, NANOG, PRB1, PRSS23, TMEM132A, IPCEF1, TREML2, CHST9, SEC14L3, FRZB, CENPK, HTN3, LCK, CYP2A13, OR1I1, TRIM10, OR3A3, PDCD1, GABRR1, NLRP12, OR7C1, KLRK1, TSPAN11, L3MBTL1, DCAF8L1, ARL10, TAT, R3HDM4, ROBO2, FAM216B, TFAP2C, CMPK2, PAQR9, CXorf66, NPIPA9, CIMIP1, RSPH10B2, POTED, TNFRSF17, PRSS53, ABCA10, SEMA3C, SERINC4, NTN1, CCDC60, ABCB1, SCEL, LIPN, FLG, CYP4F22, FBLN7, ERICH3, DPYS, DEFA1B, FAM3B, EPCAM, SLC13A1, CHRNA1, OGN, COL17A1, LRRTM3, TMPRSS11A, CRYZL2P-SEC16B, ABCB5, OR2T12, BIN2, DSP, PRF1, EZR, HBD, PYCR1, SLC7A14, ARMC12, FXYD3, TRIM58, GABRG2, GAPT, ATP12A, RIMS2, RIPOR2, DPF1, TTLL3, TAS2R4, AQP5, ADAM33, OMD, CAMP, FLT3, FAM133A, GRK3, HBB, PCDH15, GNLY, POTEH, ROPN1L, SIGLEC9, CERS1, BPIFB2, GPA33, RP1, NETO1, TCP11X2, GZMK, AQP7B, CRYAB, FRAS1, CYTIP, CTXN1, PCSK1, GJB5, KCTD4, SPANXN3, HES2, SCN5A, SLC6A2, NEFM, BSND, SP8, MARCOL, ABCG2, NFILZ, ADRA2B, EMB, CDH11, ENKUR, LMO7, MAP3K9, LAPTM5, ACE2, SMAP2, LRG1, DDX53, GPR174, LILRA1, AQP9, MYO1G, SH2D1B, NEUROD2, TMPRSS4, PRELID2, CXCL5, ITGA4, LHX9, DNAH8, GSTA2, TTC6, SCGB3A1, IGSF9, PRDM7, FCGR3B, NIPAL1, H4C11, WFDC2, SMAD9, DNAH3, PSD4, OR4K2, GFRA2, ASPM, ZNF705D, PCDHB12, KRT17, HDGFL1, MCEMP1, CNR2, GDF10, GLIPR1L2, EPB42, SKA3, GP2, ARG1, GP9, OPRM1, IL18, ARX, C2, H2BC17, FAM167A, TENT5C, TAS2R1, DPT, PLPP2, CCR3, FUT9, TRIM75, OR5H14, BRINP1, UNC5D, EEPD1, OMG, HTR5A, KRT18, ARGFX, LOX, OR52K1, SPTSSB, SH2D1A, MUC15, SLAMF8, ISG20, KRT9, SLITRK5, SAPCD2, SGK1, XCL2, MUC21, CYP4F11, SELL, KRT7, UNC13A, CCL24, ARSI, SLC8A1, ADAMTSL1, CD7, QPCT, ALOX12, CFAP97D1, MNMIP1, GJB2, SLC17A4, PCDHGC5, GOLGA8H, PDZK1IP1, H3C11, GCSAM, SMIM35, IFIT1B, HPGDS, OR2A12, KLHL31, MGAM2, OR51L1, APOBR, STRA8, TBC1D10C, CRISP3, RGS6, MMP10, CHRDL2, FAM186A, LAD1, C9orf152, TNFRSF13B, DBX2, SDF2L1, BRDT, PGA3, MEFV, RIPK4, PLEKHS1, C10orf53, VNN2, LPO, NELL2, TNFAIP6, GGT6, FGD3, ZMYND10, GTSE1, DRC7, S1PR4, MUC5B, KRT14, ICAM4, JCHAIN, LYPD2, GBP5, LMNB1, HEATR9, ALAS2, TTLL7, KBTBD12, CNTNAP2, SLC16A3, CHST11, CD53, PPFIA2, LYPD6B, LTB, ADH6, ICAM3, FYB2, OR2AT4, STK32A, SLC5A1, OPN5, LONRF3, CACNG5, NEUROD1, TRIP10, TTC9, FCGBP, ZBTB8B, BLK, TRIM63, TMEM154, CTNNA3, MMP9, PIGR, TIGIT, RXFP1, CFAP144, GPC3, RFESD, CLEC4D, SLC6A16, STATH, FBXL16, BICDL2, HOXD4, MYO15B, LGALS9C, DMRTA2, SLC5A8, MUCL3, FRMD1, KCNK10, ESR2, CORO6, CASP14, HMX1, CCNB2, STX1B, NCOR2, ANP32D, NNAT, CEACAM4, MDK, BARX2, TSBP1, ADAD1, KERA, NUAK2, TTC24, RTKN2, GOLGA6L6, RAB27B, ESRP1, FFAR2, CFAP276, RASGRP1, TDRD15, ABCA13, RUNX3, CRTAM, IL18RAP, TRPM1, LINGO2, CLEC17A, MC2R, GFI1B, NUP210, ASCL2, INSL4, GOLGA6L24, IDI2, HOATZ, SERPIND1, SLC28A3, CNKSR2, EPCIP, RAET1E, LAT2, CACNA1D, CD96, RAC2, RASSF2, ITIH6, TPRX1, PALM3, EPPK1, CDH13, LBX2, SYT8, MYO1F, UGT2A1, MMP25, FGF1, SAMSN1, TRPM8, PLAC8, C16orf78, PI15, TNFSF13B, VDR, TDRD1, COL19A1, PXT1, EVI2B, MYO5B, POPDC3, RASL11B, MGP, CD8B, SPTBN2, CETN1, TUBA4B, OR10D3, OR10K1, FAM3D, ART4, BGN, CDKL3, IGSF21, PKHD1L1, FAP, PENK, KRT16, HPR, POF1B, IRX2, MMRN1, LRRC2, GTF2IRD2, INSYN2A, LY6G5B, F2RL3, CAPN13, WNT7A, IQANK1, CNTD1, BSPRY, TMEM132B, ENC1, MTCL3, CNTNAP5, GEM, PLG, TMC1, FAM229A, LGALS2, NAA11, HS3ST3A1, ARHGDIB, MUC12, PNPLA1, SEL1L3, PLEK2, GHSR, ZNF683, MINAR1, OR14J1, SLC22A10, CDK3, ELAPOR1, CLCA4, MPZL2, KCNQ4, OR52I2, HAPLN1, CSF3R, RPH3A, IFI30, PNMA6E, LAMC3, CDH1, FOXO6, GATA5, TCEAL2, PROM1, PTPRCAP, JAML, PLEKHN1, POTEI, NFAM1, PNOC, SPATA32, TGM2, SCGB2A2, NCR3, DEFB132, TRIM49B, GABRG3, PLCH1, TNP2, MSMB, DSC3, EGFL6, GRM6, MORN5, WNT7B, SERPINA3, PLEKHG7, SPAG6, OR8D4, ANXA8L1, TMEM52B, OR4D9, HS3ST2, WNT10A, CA2, TMEM163, PRB3, ADGB, KDF1, SFN, OTOF, IGSF9B, CTLA4, CD300E, IFNLR1, OR5A2, IGSF10, TLR2, SERTM1, ADAMTSL2, PCDHGA7, POTEM, ABHD1, NKAIN3, CMYA5, CDH3, LINGO3, FOXP3, LUM, ABCA9, COL27A1, NPHS1, RBFOX3, OR6C74, MKRN2OS, SAMD11, MSH4, HOXC8, OR8A1, PCDHGA4, TBC1D30, DLX3, STAP1, HHLA1, SHH, TMEM45B, WDR86, FGL1, SACK1B, RNF128, ITGB2, TRIM6, GPM6A, FCRL3, CEACAM5, PI3, ATP2C2, GRIP1, COL6A6, ABCA12, CD101, KYNU, OR4M1, PKP3, LCNL1, KIF21B, RASGRF1, DCHS2, CXCR1, CD8A, PKP2, ACSL5, CRACD, GALNTL6, SIGLEC10, GLIPR1, SVOPL, PDZD2, CD207, PRSS35, SCG3, SERPINE1, DOCK3, TCAF2, IL2RG, CPB2, LDLRAD1, KRT13, SACK1C, GRPR, HRG, OTX2, IL7R, BCL11B, CXCR4, OR8D1, MZB1, KLK11, NANOS1, FRAT2, CLEC12A, ANKS4B, RSPO3, GPR87, RERGL, EPN3, MYT1, IKZF3, FOXA3, SLC23A3, CD300A, OR52N4, GPR84, CASS4, ATP6V1C2, RGS18, PROK2, SIX2, FCGR3A, TACSTD2, ZIC5, MPZL3, MUC1, OLIG1, S100A12, LRRC25, FCRL5, TMPRSS2, PATE1, GOLGA6L22, SRL, GCNT3, EPGN, ARMC3, ARHGEF33, SNX22, PRKCB, ADGRE3, LIMD2, AHSP, CDC42BPG, CHST6, CD164L2, SERPINE2, DCAF12, MAGEB10, SLC1A1, HCLS1, HOPX, SFTPC, NR2E1, SGPP2, IHO1, CTSW, SMIM38, ADAM30, EPYC, RPS6KA1, ADGRE2, MAMDC2, SNX20, CREB3L3, DNAJC5B, FCMR, CSF2RB, KCNJ15, SPOCK2, ABCA6, TNFSF18, SLC36A2, ANKRD66, DRAXIN, H1-3, PRMT8, ADAMDEC1, PIP, PCDHGB3, AGR2, CNTN3, PAPOLB, RP1L1, RAD51AP2, E2F2, KNG1, ILDR1, CR1, PAX5, LPAR3, XBP1, PRLR, MSLN, OR2M3, RHOV, TMPRSS11D, NEUROD6, COCH, LRRTM4, TNFSF15, NCF1, CDCA3, ACP3, JPT1, RASD1, CD300LF, KLF17, GOLGA6L7, OR2AG1, GFRA1, LOC102723407, SOX21, OR2T10, SEZ6L, STXBP2, TNFRSF19, SYCP3
